Gene lists read by software from the paper's tables and supplementary files (Rummagene). Names were converted to human gene symbols, whatever the organism studied; row order is not kept.

Genes (17): ADRA1A, ADRA2B, CDK1, CYP2D6, DRD2, FGF1, FGF2, GLRA1, HPSE, HSP90AA1, IL2, LGALS3, RORC, SLC6A2, STAT3, TRPV1, VEGFA
Column: 41598_2023_28821_MOESM1_ESM.docx-0-Intercept_targets
Caption: of Aspiletreins and NSCLC were in a Venn diagram (Fig. 2) and listed (Table **S1**)  Supplementary Information

Genes (7): CDK1, FGF2, HSP90AA1, IL2, RORC, STAT3, VEGFA
Column: 41598_2023_28821_MOESM1_ESM.docx-1-Name
Caption: of Aspiletreins and NSCLC were in a Venn diagram (Fig. 2) and listed (Table **S1**)  Supplementary Information

Genes (28): ADRA1A, ADRA1D, ADRA2A, ADRA2B, ADRA2C, CDK1, CYP2D6, DRD1, DRD2, DRD3, FGF1, FGF2, HPSE, HSP90AA1, HTR1B, HTR2A, HTR2B, HTR2C, HTR6, IL2, LGALS3, LGALS4, LGALS8, PSEN2, RORC, SLC6A2, STAT3, VEGFA
Column: 41598_2023_Article_28821.nxml--Aspiletrein_A_AA
Caption: a total of 6431 NSCLC targets were found based on the relevance scores (Fig. **2**)  Lists of compound targets obtained from the Swiss Target PredictionHSP90AA1PSEN2CDK1HPSEVEGFAFGF1FGF2HTR2BADRA2AADRA2CADRA2BDRD1HTR2CCYP2D6HTR6HTR1BRORCLGALS4LGALS3LGALS8DRD2DRD3ADRA1AADRA1DTRPV1HTR2ATACR2SLC6A2GLRA1GLRA2

Genes (31): ADRA1A, ADRA1D, ADRA2A, ADRA2B, ADRA2C, CDK1, CYP2D6, DRD1, DRD2, DRD3, FGF1, FGF2, GLRA1, GLRA2, HPSE, HSP90AA1, HTR1B, HTR2A, HTR2B, HTR2C, HTR6, IL2, LGALS3, LGALS4, LGALS8, PSEN2, RORC, SLC6A2, STAT3, TRPV1, VEGFA
Column: 41598_2023_Article_28821.nxml--Aspiletrein_B_AB

Genes (30): ADRA1A, ADRA1D, ADRA2A, ADRA2B, ADRA2C, CDK1, CYP2D6, DRD1, DRD2, DRD3, FGF1, FGF2, GLRA1, GLRA2, HPSE, HSP90AA1, HTR1B, HTR2A, HTR2B, HTR2C, HTR6, LGALS3, LGALS4, LGALS8, PSEN2, RORC, SLC6A2, TACR2, TRPV1, VEGFA
Column: 41598_2023_Article_28821.nxml--Aspiletrein_C_AC

Paper: PMC9883450
